Paper: PMC12128733
Gene lists read by software from the paper's tables and supplementary files (Rummagene). Names were converted to human gene symbols, whatever the organism studied; row order is not kept.

Column: pharmaceuticals-18-00261.nxml-Table_6-Gene_Symbol
Genes (56): ADGRF1 ADGRL1 APOE BICDL1 CACNA2D2 CDK5R1 CDKL3 CHRNA3 CHRNA7 CHRNB2 CHRNE COLQ CRIP1 ELFN1 FGF5 FOXO6 GAS7 GFI1 GHSR GRIN3A HAP1 ITGB2 LRRC7 LRRK2 MAGI2 MBP MYH7B MYO16 NEFH NKX2-1 NTF4 PAK3 PARD6A PCDHB8 PLXNA4 POU3F2 PPP1R9A PRKCZ PROX1 PTPRD RAB33A RAPGEF4 RELN ROR2 RYR2 SERPINF1 SH3GL2 SYN2 TENM4 TLX2 TNIK UCN UGT8 UNC13A WNT7B ZNF423
